Paper: PMC10557397
Source: Rummagene, which extracts columns of genes from supplementary tables. Genes are given as human symbols even where the study used another organism, and not in the table's order.

Column: JOA-243-813.nxml--Antibody
Caption: Anaesthesia was induced with isoflurane and maintained with pentobarbitone (**1**)  Details of primary antibodies usedGluA1GluA2GluA3GluA4THVGLUT1VGLUT2
Genes (7): GRIA3, SLC17A7, GRIA1, TH, GRIA4, GRIA2, SLC17A6
